Paper: PMC10864217
Gene lists read by software from the paper's tables and supplementary files (Rummagene). Names were converted to human gene symbols, whatever the organism studied; row order is not kept.

Column: main.nxml-Table_2-Genes1
Genes (13): SIRT1, SIRT5, SIRT3, SLC27A1, FABP4, SIRT6, LIPE, LPL, PNPLA2, SIRT4, FAS, GAPDH, SIRT2
